Gene lists read by software from the paper's tables and supplementary files (Rummagene). Names were converted to human gene symbols, whatever the organism studied; row order is not kept.

Genes (17): NDC80, DDX52, PRPF31, KMT5A, PMS1, PAIP1, WDR26, COX5B, KRT1, CCR4, UBP1, KDM1A, CHD1, RPL22, UPF1, KAT2A, MSH6
Column: 12936_2019_2826_MOESM6_ESM.xlsx-3_4-Gene_Name_1
Caption: 1493 DEGs across patient groups 4 and 3 produced 14 transcript clusters (Additional file **6**)  Additional file 6. Clusters of co-expressed genes generated from transcript abundance data and their enriched GO/KEGG terms. In pairwise comparisons of Patient Groups, transcript abundance values for DEGs were analysed with coseq, to produce clusters of genes with expression profiles displaying significant positive correlations. Comparison of Patient Groups 3 and 4, 2 and 4 and 1 and 4 generated 14, 7 and 6 clusters respectively; the membership of these clusters is shown in three separate tabs, with notable stage-specific genes and MSP-7 shaded red. Also shown are the results of enrichment analyses for selected clusters in each comparison (i.e. those displaying a distinct profile with respect to patient group 4), and a filtered table of the same results showing only non-redundant ontological terms

Genes (19): PNP, ROMO1, PGM1, GLUD1, EIF3F, ADA, NOP58, AHCY, POLR2J, TIMM23, DIS3, MTFMT, LSM5, MRPL58, LSM6, UTP4, UCHL3, SPO11, TIMM44
Column: 12936_2019_2826_MOESM6_ESM.xlsx-3_4-Gene_Name_3

Genes (14): DPAGT1, RBM8A, POP4, CPPED1, GAR1, BUD31, PNO1, TRAPPC5, EMC2, TIMM13, MBOAT2, UBC, POLR2G, EMG1
Column: 12936_2019_2826_MOESM6_ESM.xlsx-3_4-Gene_Name_5

Genes (39): PTGES3, SEC63, PRPF8, RAN, USP13, RPL41, PLVAP, RPS26, SRP72, PWP2, SOFU1, RBM34, SRSF12, RPL4, BRF1, RPS11, NUDC, HSPA1A, RPL31, NUTF2, U2AF1, CCT7, POLR3B, PRPF19, SNRPD3, EIF3C, CELF1, RPS2, GPI, PSMC4, SF3B3, ISYNA1, PANK2, CCT5, RPS9, TRAPPC3, NOL10, DDX5, TRAPPC4
Column: 12936_2019_2826_MOESM6_ESM.xlsx-3_4-Gene_Name_8

Genes (36): EIF3K, RPL23, EIF3L, WIPI1, CPO, DDX1, PES1, IMP4, SDHD, PDF, EIF3M, TIMM50, POLR2C, RPS19, RPL27, ALG14, EIF4A3, VPS11, RPL37, PCK2, RPS24, TIMM17A, RPS11, RPS18, PLRG1, RPL39, ADSL, ABCB6, RER1, POP1, SNRPD1, RPS15, POLR1C, EXOSC9, CYC1, RPL35
Column: 12936_2019_2826_MOESM6_ESM.xlsx-3_4-Gene_Name_10

Genes (45): UTP15, EXOSC3, TRMT1, WDR3, VPS45, EIF3I, EIF3D, EMC1, DDX51, CDIPT, HSPA2, WDR36, PDX1, RPS27, TOMM7, DHX38, GMPS, CCT8, RPL21, PARK7, RTCB, UBA2, EIF3B, EIF3A, ADSS2, RPS4X, DHX15, EIF3E, ZNF335, PRMT5, PRPF6, RPS12, HSPD1, GAPDH, NSF, RPS19, RPL36A, PPCS, NOP56, TSN, EFTUD2, GK, RPL3, SRP68, GTF2H4
Column: 12936_2019_2826_MOESM6_ESM.xlsx-3_4-Gene_Name_13

Genes (17): HSPD1, MRPL58, AMT, LSM6, WDR36, PGM1, OAT, GK, PNP, UFD1, PARN, PWP2, RACK1, TIMM17A, ADA, AHCY, RPA2
Column: 12936_2019_2826_MOESM6_ESM.xlsx-2_4-Gene_Name

Genes (5): AHSA1, HPRT1, APP, DKC1, CARM1
Column: 12936_2019_2826_MOESM6_ESM.xlsx-2_4-Gene_Name_4

Paper: PMC6567670
